Paper: PMC13668666
Source: Rummagene, which extracts columns of genes from supplementary tables. Genes are given as human symbols even where the study used another organism, and not in the table's order.

Column: 41591_2026_4608_MOESM4_ESM.xlsx-Oligo4_mild_vs_severe_decline-gene_symbol
Genes (122): ABCA10 ABCA5 ADAMTSL3 AOAH APLP2 ARHGAP12 AUH B3GLCT BAG2 BAG3 BPHL C1orf122 C9orf153 CA2 CABCOCO1 CACNB4 CCDC122 CCDC125 CDYL CELSR2 CFAP161 CHORDC1 CIMIP6 CLCN4 CLVS1 COL28A1 COL4A5 DIPK2B DNAJA1 DNAJB6 DPH6 DYSF EBPL ELOVL6 ENGASE ENOSF1 EPS15 ESRRG ESYT2 ETFA EVI5 FAM221A FAM53B FBXO32 FFAR1 FLCN GATAD1 GIPC2 GRID2 GRK5 GSTCD GSTO2 H2AJ HGSNAT HOOK2 HSPA4L IFFO2 IMMP1L JAZF1 JMJD6 KAT2A KCNIP4 KCNK1 KCNK10 KCNK12 KLF9 KLHL13 LGR4 LMBRD1 LPGAT1 MFAP3L MICU3 MNAT1 MND1 MRPS6 MT-CO1 MTF2 NAALADL2 NRXN3 NT5M ODF2L OXR1 PCCB PDZD2 PPFIBP2 PRKCQ PRR18 PRUNE2 PTK2 RAPGEF3 RENBP RPE RPS6KA2 RYR2 S100PBP SCUBE2 SHB SLC9B1 SPP1 SQSTM1 SRRM2 STIP1 STMN4 SYP TCERG1 TMEM132C TMEM165 TNNI3K TPK1 TRPC1 TRPM6 TSPYL2 TTC12 UACA USP25 WASHC3 YWHAG ZC3H6 ZNF106 ZNF248 ZNF280D ZNF736

Column: 41591_2026_4608_MOESM4_ESM.xlsx-Oligo5_mild_vs_severe_decline-gene_symbol
Genes (82): ABHD3 ADCY5 ALG10B ANKRD6 ARHGAP10 BACE2 BAG2 CA2 CABCOCO1 CCT3 CCT4 CCT5 CCT6B CDC42BPA CDH23 CERS6 CFAP161 CHORDC1 CLDN15 CLDND1 CRYL1 CYP39A1 DMD DMGDH DNAJB6 DNM1L DTWD2 EPB41L5 ERRFI1 FAM228B FAM53B FBXL4 FBXO32 FTCDNL1 GMNN HEY2 HGSNAT HIBCH HSPA4L HSPA8 HSPE1 IMMP1L INPP5A ITGB1BP1 KCNIP3 KCNIP4 KCNK10 KLF15 LPGAT1 MCL1 MICU3 MKNK2 MND1 MT-CO1 MYEF2 OPALIN OXR1 PLLP PLOD3 PRR18 PTK2B RAI1 SDK2 SESN3 SIPA1L1 SLC9B1 SOD1 SQSTM1 SS18L2 SSR3 STARD7 STIP1 TBCD TMEM132C TMEM165 TMEM273 TP53TG5 TSPYL2 UNC79 WBP2NL XYLT1 ZBED5
